Gene lists read by software from the paper's tables and supplementary files (Rummagene). Names were converted to human gene symbols, whatever the organism studied; row order is not kept.

Genes (7): TCF4, IL17A, IL6, CXCL8, RELA, IL1B, TNF
Column: 41467_2023_38080_MOESM4_ESM.xlsx-Fig_5-Unnamed_1; 41467_2023_38080_MOESM4_ESM.xlsx-Fig_5-Unnamed_5; 41467_2023_38080_MOESM4_ESM.xlsx-Fig_5-Unnamed_12; 41467_2023_38080_MOESM4_ESM.xlsx-Fig_5-Unnamed_16

Paper: PMC10130090
